Source: Rummagene, which extracts columns of genes from supplementary tables. Genes are given as human symbols even where the study used another organism, and not in the table's order.

Genes (6): DHCR24, SCD, FASN, FDPS, LPIN1, ACTB
Column: 41401_2025_1553_MOESM2_ESM.docx-1-Gene_name

Paper: PMC12373733
